Gene lists read by software from the paper's tables and supplementary files (Rummagene). Names were converted to human gene symbols, whatever the organism studied; row order is not kept.

Genes (6): ATG7, IGF1R, KLF12, RUVBL1, SZT2, USP53
Column: v1.xml-Table_2-Gene; v1.xml-Table_3-Gene

Paper: PMC13730072
